Paper: PMC12667143
Source: Rummagene, which extracts columns of genes from supplementary tables. Genes are given as human symbols even where the study used another organism, and not in the table's order.

Column: 12885_2025_Article_15254.nxml-Table_2-Gene
Genes (7): BRAF, BRCA2, CREBBP, KMT2A, KMT2D, PTEN, TP53

Column: 12885_2025_Article_15254.nxml-Table_3-Ref_gene
Genes (11): AFF2, ARX, NIPA1, PABPN1, POLG, RAPGEF2, RFC1, RUNX2, SAMD12, XYLT1, YEATS2

Column: 12885_2025_15254_MOESM1_ESM.xlsx-Table_S3-Table_S3_Target_genes_used_in_screening_the_results_of_WGS
Genes (5): ARID1A, ATM, BRAF, BRCA1, BRCA2

Column: 12885_2025_15254_MOESM1_ESM.xlsx-Table_S3-Unnamed_1
Genes (6): CDK12, CDKN2A, CREBBP, EP300, ERBB2, TSC1

Column: 12885_2025_15254_MOESM1_ESM.xlsx-Table_S3-Unnamed_2
Genes (6): ARID1B, ERCC2, FAT1, FBXW7, FGFR1, FGFR2

Column: 12885_2025_15254_MOESM1_ESM.xlsx-Table_S3-Unnamed_3
Genes (5): FGFR3, FOXP1, HRAS, KDM6A, KMT2A

Column: 12885_2025_15254_MOESM1_ESM.xlsx-Table_S3-Unnamed_4
Genes (5): KMT2C, KMT2D, KRAS, MDM2, MET

Column: 12885_2025_15254_MOESM1_ESM.xlsx-Table_S3-Unnamed_5
Genes (5): MTAP, MTOR, NF1, NOTCH1, NRG1

Column: 12885_2025_15254_MOESM1_ESM.xlsx-Table_S3-Unnamed_6
Genes (5): NSD1, NTRK1, NTRK2, NTRK3, PIK3CA

Column: 12885_2025_15254_MOESM1_ESM.xlsx-Table_S3-Unnamed_7
Genes (5): PPP2R1A, PTEN, RB1, RET, SMARCA4

Column: 12885_2025_15254_MOESM1_ESM.xlsx-Table_S4-Unnamed_20
Genes (37): ARID1B, ATM, BRAF, BRCA1, BRCA2, CREBBP, EP300, ERBB2, ERCC2, FAT1, FGFR1, FGFR2, FGFR3, FOXP1, HRAS, KMT2A, KMT2C, KMT2D, KRAS, MDM2, MET, MTAP, MTOR, NF1, NOTCH1, NRG1, NSD1, NTRK3, PIK3CA, PPP2R1A, PTEN, RB1, RET, STAG2, TERT, TP53, ZFHX3
